Source: Rummagene, which extracts columns of genes from supplementary tables. Genes are given as human symbols even where the study used another organism, and not in the table's order.

Genes (10): MNT SMAD3 BANP YEATS4 MAX EGFR AURKA NME1 FTH1 NMI
Column: fonc-11-633579.nxml--Name; Table_1.xlsx-Grade_Radiation-Unnamed_0
Caption: correlation between indispensable genes and MYCN of Brain Lower Grade Glioma are shown in **Table 3**  Co-expression correlation between indispensable genes and MYCN of Brain Lower Grade GliomaEGFRAURKABANPFTH1MAXMNTNME1NMISMAD3YEATS4

Paper: PMC8096904
